Gene lists read by software from the paper's tables and supplementary files (Rummagene). Names were converted to human gene symbols, whatever the organism studied; row order is not kept.

Genes (8): PRF1, GNLY, GZMA, GZMB, PTPRC, GZMM, GZMH, EPCAM
Column: nutrients-10-01230-s001.docx-0-Gene; nutrients-10-01230-s001.docx-2-Gene
Caption: Click here for additional data file

Genes (7): GNLY, GZMH, GZMM, PRF1, GZMB, PTPRC, GZMA
Column: nutrients-10-01230-s001.docx-3-Response_Variable
Caption: Click here for additional data file

Paper: PMC6163887
